Paper: PMC9776976
Source: Rummagene, which extracts columns of genes from supplementary tables. Genes are given as human symbols even where the study used another organism, and not in the table's order.

Column: cancers-14-06262.nxml--Gene_Symbol
Caption: regression model with the outcome Advanced Stage EC patients vs. controls are reported in **Table 8**  Saturated multivariate logistic regression model including all selected exosomes (ApoA, HBB, CA1, Lp(a), SAA4, PF4V1, ApoE, and HBD), with the outcome Advanced Stage EC patients vs. controlsAPOESAA4HBDHBBPF4V1LPACA1ApoA
Genes (30): FGA, SERPINF2, HBA1, GPX3, APOA4, PON1, APOE, THRB, APOA1, VTN, SAA4, APOB, APOD, CLU, PZP, HBB, AZGP1, LGALS3BP, APOC2, CA1, HBD, AFM, ORM2, SERPINA3, LPA, SERPING1, PROS1, C1QC, C4BPB, PF4V1

Column: cancers-14-06262.nxml--Genes
Genes (7): APOE, SAA4, PF4V1, CA1, LPA, HBB, HBD
